Paper: PMC11093223
Gene lists read by software from the paper's tables and supplementary files (Rummagene). Names were converted to human gene symbols, whatever the organism studied; row order is not kept.

Column: sciadv.adl0608_sm.pdf-1-UniProt
Genes (19): GPRC5A, FAM174A, FAM174C, TVP23C, PGRMC1, TMEM215, SLC26A8, IL5RA, PLXNA2, SLC2A13, TVP23B, KIAA0319, FAM174B, LMBRD1, NPDC1, PGAP3, CPD, GPR149, STX16
